Paper: PMC5016368
Gene lists read by software from the paper's tables and supplementary files (Rummagene). Names were converted to human gene symbols, whatever the organism studied; row order is not kept.

Column: WJG-22-7692.nxml--MMP
Caption: by tissue inhibitor metalloproteinases (TIMPs)[47]. In CRC, increased levels of MMP-1, MMP-2, MMP-7, MMP-9, MMP-1**3**  Overview matrix metalloproteinases[124]MMP-1MMP-2endothelial cells, cancer cellsMMP-3MMP-7elastin, collagen IV, lamininMMP-8MMP-9osteoclast, cancer cells, T-lymphocyteMMP-10MMP-11MMP-12MMP-13MMP-14Fibronectin, vitronectin, proteoglycanMMP-15MMP-16MMP-17MMP-20MMP-24MMP-25TIMP-1TIMP-2
Genes (15): MMP10 MMP12 MMP13 MMP14 MMP15 MMP16 MMP17 MMP2 MMP20 MMP24 MMP3 MMP7 MMP8 MMP9 TIMP1
